Paper: PMC12153581
Gene lists read by software from the paper's tables and supplementary files (Rummagene). Names were converted to human gene symbols, whatever the organism studied; row order is not kept.

Column: cells-14-00758.nxml-Table_2-Antigen
Genes (8): AIF1, CHAT, GFAP, MAP2, OLIG2, RBFOX3, SLC17A6, TH
